Source: Rummagene, which extracts columns of genes from supplementary tables. Genes are given as human symbols even where the study used another organism, and not in the table's order.

Genes (92): PEX3, DR1, NCK1, CRADD, LSM2, PPP3CA, LSM3, EIF3E, CBLB, PROS1, GRAP2, SMAD1, RAD23A, ORC2, BAK1, MCM2, ARFIP2, ZNF350, GCDH, ATF3, HGS, FANCG, CASP7, HIF1A, SLC39A14, PDPK1, SMAD4, BCL2L1, AKT1, TP53, FEN1, GALK1, NR3C1, SYCE1, BTRC, NOD1, PPP3R1, IGFBP4, BDNF, RB1, HSP90AA1, RCC1, ZBTB16, FOS, MCCC1, STK25, UBE2I, LCP2, CASP9, ORC4, NF2, RIPK2, MCM3, KLHL6, C3orf38, LMNA, MCM10, MCM5, GTF2F1, CGB5, JUNB, BAD, COPB1, CASP3, SLC22A15, CEBPG, GTF2F2, ZCCHC9, PEX19, DCP1A, PPP6C, PDE4D, BATF, LMNB1, FAS, PLXNA4, ERBB3, NRG1, LAT, NFE2L1, RAC1, IFIT1, PCNA, PSMD4, XIAP, CASP2, PEX14, HDAC1, VAV1, FANCA, NTF4, PSMD5
Column: PROT-90-959-s001.xlsx-20210210_main_interactions_tabl-Unnamed_1
Caption: proteins were made from the hsPRS‐v2 library (Supplementary Table 1). “PRS Batch 1” contained **3**  Supplementary Table 3 List of all significant interactions detected in this study  Click here for additional data file

Genes (18): CEBPG, MAFG, BAK1, ORC2, AKT1, HDAC1, XIAP, TP53, PSMD4, RIPK2, HIF1A, NR3C1, LCP2, LMNA, MCM2, NF2, SMAD1, SMAD4
Column: PROT-90-959.nxml--Protein_1
Caption: using this approach (Table 2) and many novel interactions (selected interactions listed in Table **3**)  Novel interactions detected using all‐vs‐allProtein 2ARFIP2ORC2LERBB3MCM3MCM2MCM5MCM10

Genes (20): ZBTB16, MCM10, MCM3, CASP3, PDPK1, HGS, UBE2I, NOD1, HSP90AA1, TP53, GRAP2, NFE2L1, RB1, MCM5, BCL2L1, SMAD4, LMNB1, DCP1A, FOS, RAD23A
Column: PROT-90-959.nxml--Protein_2
Caption: using this approach (Table 2) and many novel interactions (selected interactions listed in Table **3**)  Novel interactions detected using all‐vs‐allProtein 2ARFIP2ORC2LERBB3MCM3MCM2MCM5MCM10

Genes (9): NOD1, RIPK2, MCM5, ORC2, FOS, CASP3, MCM2, HSP90AA1, XIAP
Column: PROT-90-959.nxml--Previously_known_protein_protein_interactions_confirmed_in_this_study
Caption: using this approach (Table 2) and many novel interactions (selected interactions listed in Table **3**)  Novel interactions detected using all‐vs‐allProtein 2ARFIP2ORC2LERBB3MCM3MCM2MCM5MCM10

Genes (7): ERBB3, MCM5, MCM3, ARFIP2, ORC2, MCM10, MCM2
Column: PROT-90-959.nxml--Unnamed_1
Caption: using this approach (Table 2) and many novel interactions (selected interactions listed in Table **3**)  Novel interactions detected using all‐vs‐allProtein 2ARFIP2ORC2LERBB3MCM3MCM2MCM5MCM10

Genes (7): SYCE1, DCP1A, SMAD1, TP53, PDE4D, IFIT1, NOD1
Column: PROT-90-959.nxml--Novel_protein_protein_interactions_with_multiple_criteria
Caption: using this approach (Table 2) and many novel interactions (selected interactions listed in Table **3**)  Novel interactions detected using all‐vs‐allProtein 2ARFIP2ORC2LERBB3MCM3MCM2MCM5MCM10

Paper: PMC9299658
